Gene lists read by software from the paper's tables and supplementary files (Rummagene). Names were converted to human gene symbols, whatever the organism studied; row order is not kept.

Genes (591): DCTN1, MECOM, RPL22, TSC2, HIF1A, MYC, LATS1, MAP3K1, RPL5, SMAD3, FIP1L1, VHL, MEN1, RBM15, DDX5, PBX1, GMPS, MITF, PSIP1, CTNND1, UBR5, WRN, TET1, ATRX, BCL7A, KTN1, HERPUD1, FOXP1, ABL1, PRDM1, RHOA, ACVR2A, KRAS, CNTRL, BARD1, ANK1, PIK3R1, POLD1, DNM2, HNF1A, ZNRF3, SPEN, RGPD3, MAP2K4, TMEM127, ABL2, AXIN1, GPHN, JAZF1, CRLF2, AKT3, CARS1, H3C2, EIF1AX, NR4A3, LCP1, KAT7, PTPRB, XPC, TP53, KEAP1, DAXX, CSF1R, LRIG3, EZH2, TBX3, POLE, AFDN, CCDC6, N4BP2, FLNA, RAD51B, TFPT, BCL9, SIX1, SDHD, CASP3, PWWP2A, FANCF, EGFR, CBFB, RBM10, B2M, TP63, PTPN6, CCNC, ITGAV, RMI2, RB1, RFWD3, CASP9, ZNF384, CRTC3, PRKAR1A, BCORL1, SDHB, CTNNA2, S100A7, SRC, MSH6, LASP1, FBXO11, TMPRSS2, MAP2K2, AKT1, PLAG1, AFF3, MYH11, ELK4, TFRC, THRAP3, STK11, USP44, XPO1, HIP1, JAK2, FLCN, MDM4, RANBP2, SDC4, SETDB1, MYD88, FAS, TRIM33, ESR1, ATIC, MAP2K1, ERCC5, ETV4, FAT1, PIK3CA, BRD4, SETD2, TOP1, ARHGAP5, RAP1GDS1, TAF15, HOXA11, MSH2, NCOA2, MYCL, AMER1, STAG2, NUMA1, ARID1B, CDH1, PPP2R1A, NPM1, FGFR2, EML4, RPL10, REL, SOCS1, CHD4, ZRSR2, VAV1, DEK, KMT2C, SMARCD1, FGFR3, NT5C2, SUZ12, FUBP1, CD79A, WDCP, NSD1, HOOK3, TERT, NFIB, PCBP1, SMARCE1, CDKN1B, GNA11, GRM3, MPL, SIRPA, SMO, PABPC1, H3-3B, SEPTIN5, ABI1, MALT1, CHST11, SKI, EXT2, ERBB2, LMO1, CBLC, MAML2, NFKBIE, BIRC3, NTHL1, CD74, SRSF2, VTI1A, NCOR1, TCEA1, MET, ARHGEF12, LHFPL6, RNF213, PRKACA, PALB2, CHCHD7, BTK, ALK, AFF4, SUFU, COL3A1, SRGAP3, NACA, PAX8, IDH2, GATA3, TNC, CEP89, RAD21, CRNKL1, TCF12, NFKB2, ACSL3, FGFR1, SET, BTG1, CDKN2C, PTK6, FANCD2, TRRAP, ELF4, WNK2, SMAD2, TCF7L2, MLLT3, MDM2, DDX6, RAF1, NCKIPSD, BCLAF1, FOXL2, CDC73, TPR, FOXA1, DNMT3A, STAT6, NSD3, ETV6, USP8, KDM6A, CDK12, STAT5B, ACSL6, HMGA2, BUB1B, NCOA4, IDH1, CHIC2, MSI2, SALL4, SETD1B, TFG, TPM4, SFPQ, HSP90AA1, PCM1, LRP1B, FOXO1, XPA, RARA, CDK6, PDE4DIP, NFATC2, LEPROTL1, PER1, NDRG1, GLI1, BRAF, CNOT3, ERBB3, TBL1XR1, RABEP1, ARNT, TFEB, NIN, CARD11, ATR, ZEB1, KAT6A, MNX1, PBRM1, STRN, PDCD1LG2, SS18L1, SDHA, SBDS, ETNK1, COL1A1, SDHAF2, BRIP1, LATS2, MLLT10, BAX, CDKN1A, SRSF3, CPEB3, BAP1, KCNJ5, PTPN11, BRCA2, RUNX1, NCOR2, TEC, MUC16, CIITA, DROSHA, CYP2C8, PIM1, KLF6, ZMYM3, FANCE, PIERCE2, PTPRK, SS18, ALDH2, YWHAE, KAT6B, HSP90AB1, ATP2B3, CLIP1, BCL2, CALR, CLP1, PIK3CB, CUL3, CREBBP, MACC1, ARAF, SLC45A3, ATM, CREB3L1, TPM3, ETV5, EED, ARID1A, FSTL3, ARHGEF10L, NOTCH2, MAP3K13, FOXO3, BCL6, KMT2A, CBL, CTNNB1, TSC1, PRDM2, ATP1A1, RPN1, KNL1, SMAD4, APC, BRCA1, H3-3A, FANCG, CHD2, NONO, SH2B3, CDKN2A, CREB1, FNBP1, ERCC3, JUN, EPS15, PAFAH1B2, MYH9, SF3B1, CCND3, CD274, RALGDS, PMS1, MSN, TFE3, ERC1, PLCG1, PTEN, BCL2L12, KDM5C, KIAA1549, TGFBR2, MYB, HOXC13, PTCH1, GNAS, EIF3E, USP6, CBLB, CCND1, IL6ST, COX6C, MLLT11, HRAS, NBN, ARHGAP26, LMNA, MTOR, MB21D2, RECQL4, ACVR1, FANCC, NUP98, NUTM2A, BCL10, MUC4, MLH1, ASXL2, FANCA, NUP214, POT1, HOXA13, JAK3, FH, SDHC, DICER1, CCNE1, SMARCB1, RAC1, NF1, GOPC, BCOR, RGS7, FES, HNRNPA2B1, PTPN13, KNSTRN, PTPRD, SYK, FOXO4, WAS, DDX3X, HMGA1, KDSR, ARHGEF10, BRD3, DGCR8, ZCCHC8, BAZ1A, SPECC1, PRCC, CANT1, MAX, APOBEC3B, BCL11A, AKAP9, NFE2L2, TENT5C, FBLN2, MTCP1, PDGFB, DDB2, CNBP, HEY1, NRAS, PML, SMARCA4, LPP, MAPK1, ARID2, FUS, POLG, P2RY8, NOTCH1, HOXC11, CUX1, EXT1, BCL9L, PICALM, BMP5, TET2, STIL, ASPSCR1, DNAJB1, CEBPA, CYLD, SEPTIN6, HLA-A, PDGFRB, BLM, CAMTA1, ERCC4, CASP8, EWSR1, ROBO2, NSD2, TCF3, SND1, ELL, AFF1, SHTN1, ZBTB16, FKBP9, IL7R, SH3GL1, ECT2L, KLF4, RNF43, SIX2, GNAQ, FAT4, CREB3L2, CHEK2, STAG1, PHF6, LZTR1, FBXW7, CTCF, POLQ, CDK4, SMC1A, KIF5B, IGF2BP2, NF2, BMPR1A, CLTC, EIF4A2, LSM14A, BCR, KDM5A, ATF1, QKI, MUTYH, WWTR1, ELF3, TRIM27, PRKCB, MLLT1, ZFHX3, HOXA9, CIC, CRTC1, JAK1, POU5F1, DDX10, EZR, STAT3, ASXL1, NAB2, MUC1, FGFR4, DDR2, BIRC6, CCNB1IP1, TNFAIP3, MLF1, GOLGA5, SEPTIN9, MYO5A, IKBKB, KMT2D, MED12, RAD17, CLTCL1, FAM131B, PMS2, H4C9, PPFIBP1, PRPF40B, LIFR, EPAS1, ERCC2, SGK1, ID3, AKT2, DDIT3, EP300, FEN1, ACKR3, NUTM2B, U2AF1, TNFRSF14, MRTFA, LARP4B, CEP43, PPM1D, NCOA1, SPOP, GATA2, BCL3, TRIP11, TRAF7, TRIM24, PPARG, PPP6C, MLLT6
Column: 159477_0_supp_492407_q74qvj.xlsx-Table_S4-Symbol
Caption: Supplementary Tables

Genes (381): SCN4A, TOP2B, TOP2A, BCHE, PPARG, LAMB2, RRM1, PPARA, CA13, TOP1, HTR7, CYP3A5, NDUFA1, LAMB3, MPL, KCNQ3, PSMB5, KCNJ5, LAMA4, JAK1, HMGCR, COL27A1, F2, IMPDH2, HDAC3, TNFSF13B, NDUFA11, CA3, NDUFAF3, HDAC10, NDUFS7, NDUFB10, ADRA2B, PDE4D, MAPK11, UGCG, NDUFAF1, NDUFV3, CACNA1I, IMPA1, BCR, PDE1C, KCNB2, FDPS, EPHA1, MMP13, SLC29A1, CHRNB4, COL3A1, EDNRB, TRPM8, CA14, KCNA7, GRIA2, SRD5A1, GABRP, GRIK5, NR3C1, CYSLTR1, DNMT3A, HDAC6, ODC1, PDE6C, NDUFA6, KCNQ5, NDUFB5, NDUFB4, EGFR, IGF1R, THRA, PDE4A, NDUFB7, MAOA, S1PR4, PTGER1, COL1A1, RYR3, ALOX5, PDE6G, TUBB2A, FN1, IMPDH1, GSK3B, SCN11A, ALK, EPHB2, FGFR1, NDUFS8, ANO1, PDE3A, PLG, NDUFV2, ATP1A1, NDUFA9, COL6A3, MAP2K2, C5, TUBB1, POLD1, COXFA4L2, CYP2D6, FKBP1A, AVPR2, COL5A1, VKORC1, PDE7A, GSR, IFNGR2, ABCA1, SV2A, CA9, PDE7B, PDGFRB, HDAC7, SRD5A3, ERBB3, KCND1, CHRNB1, SLC6A4, NDUFA5, FGB, GPD2, SLC5A2, F10, COL4A6, SCN4B, CYP17A1, GGCX, NDUFA12, FRK, ITGB7, NDUFV1, LAMA5, ABCC9, CMPK1, PIK3CD, NR3C2, DPP4, ABL1, OXTR, IFNAR2, DDR2, GRIN3B, IL11RA, CACNG4, TUBB4A, NDUFAF2, ADRB2, HPRT1, CSF1R, CACNA2D2, F8, TYMS, KCNQ1, COL4A4, SCN1B, NDUFAF4, LAMA3, NDUFS3, EPOR, CSK, TUBB4B, RRM2, COMT, VEGFB, VDR, PDE8A, INSR, RYR2, KCNS3, NDUFC2, VEGFA, PPAT, EPHA2, GRIN3A, PARP2, CCND1, NDUFS5, GSK3A, MMP7, PTGER4, COL24A1, PDE6D, PDE5A, KCNG2, COL4A3, CHRNE, SLC12A3, COL6A2, COL1A2, KCNF1, KCNG3, PLAT, ADRA1B, NDUFB3, CSF2RA, NDUFS1, NDUFB11, FASN, SSTR2, LAMA2, SERPINC1, ACE, SLC18A2, GRIN2D, POLA1, HDAC8, LAMB4, CPS1, SIGMAR1, NDUFA8, CDK4, COL5A2, ABAT, JAK3, TUBB2B, COXFA4, NPC1L1, FGA, KEAP1, TYK2, DCK, DGAT1, PDE2A, COL4A5, CA5B, HDAC11, TUBB3, IL1B, TOP1MT, NDUFA2, HDAC4, NDUFB2, PTGER2, HCK, BDKRB2, NDUFC1, ESR2, TXNRD1, ESR1, F2R, LAMB1, RXRA, COL4A1, IL6R, PARP1, PPIA, NDUFB8, CHRNG, GABRE, RARB, GRIA3, SCNN1A, HTR1D, HDAC5, CACNB2, TUBB8, RXRB, NDUFAB1, CLCN2, RAF1, BTK, DRD4, DIO1, IL2RB, BRAF, ITGA2B, NDUFB6, PARP3, NDUFS4, TPO, JAK2, ERBB2, FGFR4, CACNB1, PRPS1, EPHB3, KCNC4, HDAC2, HPD, PGF, HDAC9, HRH1, CHRNA3, FAAH, GLP2R, ADORA2B, POLE, ALDH5A1, RARA, EPHA4, IL1R1, HDAC1, IL6ST, COL6A1, PDE8B, LAMC2, CALCR, SLC22A8, KCNN4, SRC, NDUFA3, EPHB6, ATP2C1, PDE6A, TUBB6, SMO, NDUFB9, SRMS, LEPR, MAP2K1, LAMC1, CACNB3, ATP1A2, SLC12A2, ADRB1, S1PR5, GUCY2C, FGFR3, HCN3, GRIK1, COL18A1, REN, NDUFA13, DHFR, SLC28A1, S1PR3, CA2, PTK6, FYN, SCN8A, ATP1A3, HCN2, KCNH3, GRIN2C, NDUFB1, EPHA10, KCNJ11, CDK6, NPR1, CACNA1A, COL28A1, XDH, ATP4A, NDUFS6, F5, ADORA1, GART, PDE1A, KCNH2, PTGS1, VAMP2, FGFR2, FGG, ADA, NDUFS2, GABBR1, ALDH2, DHODH, CRBN, S1PR1, YES1, CYP3A7, IFNGR1, DNMT1, GAA, NDUFA10, EEF2, SNAP25, CD52, THRB, TUBB, COL4A2, MET, CYP19A1, IFNAR1, RARG, LYN, KCNQ4, EPHB4, LAMA1
Column: 159477_0_supp_492407_q74qvj.xlsx-Table_S5-Symbol
Caption: Supplementary Tables

Genes (774): RAF1, CAB39, CILK1, MAP2, CAMK4, JAK3, SBK1, MMP21, MMP2, CA3, FDX1, TLR4, ULK2, PDXK, TGFB1, KDR, PYGM, EIF3J, BIRC2, POLE3, SRD5A2, CLK3, MAP2K2, EPHA2, TUBB3, GABRA1, GRB2, KDM6B, FANCI, HDAC11, ARAF, RARA, STK33, HSPA1A, PARP3, KCNH2, IDH2, EIF2AK2, EPHB1, CKS1B, SNRK, CDK4, RIOK2, PYGL, RIPK3, CDK13, MDM2, IKBKG, PKIA, STK36, DYRK1A, MST1R, MAPKAPK3, LATS1, MAPK3, OBP2A, TEX264, CRBN, CYP3A4, PDE3A, TXNRD2, ALOX5, RPS6KA6, HPGDS, SYK, LIG1, GART, SMO, RIOK3, PRKAG2, PRKCE, FLT4, MMP24, MAP4K1, IDH1, ALDH5A1, TF, SPHK2, FER, BMP2K, MATK, RAD51, MARK4, MAPK14, RRM2B, CSN3, CTSL, PDK4, PSMB9, PKN2, EIF4G1, PRKAA1, TNK2, PDHB, BCL2L2, PBK, CDK3, PLK1, TLR8, NQO2, PLA2G4A, INPPL1, SRD5A1, KDM4E, RXRA, PDE5A, PTK2, CKAP5, CCNQ, CHRM3, PLA2G2A, PRMT5, STK11, TAOK2, CAMK2G, MINK1, PDK1, DNAJA1, FGF1, SERPINB9, AP1G1, DAPK2, ZAP70, MMP7, JUN, PRKD2, EZH2, MTOR, BMI1, PAK5, TUBG1, HGF, MMP17, RBP4, HTR1A, MKNK1, MMP8, JAK2, PARP2, CDC42BPA, ETFDH, FNTB, NEK1, RIPK1, XDH, CYP26A1, ACADSB, SLC18A2, MAP4K4, A2M, EPHA8, EHMT2, ROCK1, BCL2A1, UGT1A1, PSMB5, HCK, CCNB2, OSBPL3, CCAR2, EIF2AK3, SACK1B, RASSF5, CSNK1G1, BCL2, CSF1R, SLC29A1, ORM1, CTNNB1, RBP1, UBASH3B, ALB, TMEM94, BIRC3, TLR7, CYP19A1, CDK6, ERBB3, NLK, NEK5, SRC, NR4A3, XPO1, NOS2, IL6, ITK, CYP11B1, STK32A, MAPKAPK2, SBK3, TEC, TAOK1, MMP3, SMYD3, NR1I2, MAP2K6, TRRAP, NUDT1, RARRES1, MAP3K3, MAP3K6, TUBB, TGFB2, CDK8, WDR48, NPM1, CCNE1, ITGA2, BUB1, POLA1, SMARCC1, TNK1, IRAK4, PRKACA, CDK5, SHBG, PRKG2, MARK3, PRKCD, MKNK2, RARG, GAPVD1, NUAK1, KDM1A, TP53RK, PGR, MT-CO2, MOB1A, AP2A2, PRKACG, CENPE, TESK1, RPL35A, CCNA2, MAPK7, BIRC5, KDM4C, GSK3A, S1PR3, AP2B1, DCK, STK35, YES1, NOLC1, EPHA7, KDM2A, GRK2, TUBA4A, AFF4, KCNN4, BAD, PYGB, PSMB10, MYLK3, RIPK4, PPM1D, HDAC5, CLK1, CSK, PDGFRA, DAPK1, MMP11, BMPR2, BRAF, PIK3C2B, HRAS, WEE1, MMP23B, MAP2K3, EGFR, MAP4K5, HDAC3, ESRRG, CAMK1, STK38, ACAD10, DNMT1, PRKAB1, AFF1, TNKS, ACAD11, HSPA1B, CYP51A1, AAK1, CAMK1D, RIOK1, DUSP6, AHR, POLE4, OXSR1, CSNK1E, FLT1, CNR2, SLC25A5, EPHA1, PDGFD, FURIN, EGLN2, EPHB4, SAV1, NEK9, MIER1, GPD1, STK17B, PRKCB, ABL1, MAP3K2, HPRT1, PNP, MMP27, DOT1L, ATOX1, RET, FIBP, MAP2K5, PRKG1, CSNK2A2, CAMK2A, TTK, ROCK2, TUBB1, BRD3, FGR, PSMB2, DYRK1B, KRAS, CDH11, AR, NAMPT, RPS6KA4, CDK12, CSNK1G3, MOB1B, PHKA2, LCN1, USP1, GNRHR, OGDH, CLK4, ACVR2B, MAPK4, CSNK2A1, TSSK1B, AP2A1, FGFR3, CHEK1, AXL, BMPR1A, MMP14, PIK3C2G, NTRK3, RASSF3, MMP26, IMPDH1, BAZ2A, XIAP, NFKB1, DCLK2, IDO2, UNC119, PLK3, TLK1, EPHB6, CARS1, LIMK2, PI4KB, ADA, TGFBR2, PIK3R1, IRAK3, PLA2G7, C2CD5, CSNK1A1, ACOX3, DCAF7, NR1I3, TYMS, TLR9, CCNT1, LRRK2, TUBD1, EPHA3, CDKL1, NEK3, SNRPF, FES, DYNLL2, MMP13, PPARD, HDAC2, MAP3K4, MMP25, ATIC, KIT, TOP1MT, AP2M1, POLE, AKT3, LTA4H, MUSK, PTK6, NTRK1, AURKB, EIF2AK1, ALDH7A1, RPS6KA5, ADCK1, KIF11, PRKCA, TNF, PAK4, MAPK10, MPG, EIF2AK4, CHD1, EGLN1, CAMK1G, PKN1, CTSS, PIP4K2C, BRD2, PDCD10, STK38L, LAGE3, SYNGR2, MMP19, PTGER3, TUBE1, CDH16, ERCC2, BMX, MAST1, CYP17A1, SIK2, TOP2B, PAK2, S1PR1, FGFR1, DHODH, CAMK2B, EHMT1, PIP4K2A, RASSF2, FGFR2, RRM2, CCND1, IL2RG, CLK2, BLK, FRK, CDK1, PIM2, ADK, MAP3K20, NEK11, HSPA8, S100A9, HMGCR, CSNK2A3, DDR2, GPX4, ITGAV, EBP, PSMB8, STK26, RPL4, GSK3B, ULK1, PPAT, EXOC4, TOP1, ACVR1, PIP4K2B, PRKCI, DYNLL1, TOP2A, VCP, PRKCQ, AURKA, MYLK2, MAP3K10, CCNB1, IKBKE, PLK4, ABCC1, S1PR2, NEK7, ACTR3, HDAC9, CDKN1A, BTK, CDK2, ATP1A1, PTGFR, MAP4K3, MCL1, CREBBP, ACVR1B, IKBKB, INSR, HIF1A, HIPK3, MYH10, CSF2RB, PAK6, EP300, TANK, TXK, S1PR5, IGFBP3, PTGER1, GSKIP, RXRB, ANKK1, TYK2, BCR, L3MBTL3, EPHA6, PRRT2, HDAC1, CYP11A1, NR0B1, GAK, NIM1K, ROS1, PDHA1, AKT1, MAP3K5, ERN1, PRKD3, HSPA1L, PAG1, SMC2, PORCN, CHRM1, ALDH1A2, NEK4, CDKL2, TAOK3, MNAT1, ATR, RARB, COQ8B, MET, INCENP, PAK1, PRDX5, SGK1, KDM3A, LTK, DECR1, MMP10, MMP12, RPS4X, MAP3K19, FAAH, HDAC4, PDPK1, VEGFA, ABCB1, MAP3K13, ABL2, HDAC8, CAMKK1, HSP90AB1, CASK, HIPK2, CSNK2B, FECH, EPHA5, STAT1, SRMS, OSGEP, CLASP1, BRDT, MAPT, CDC42BPB, CCNK, TPRKB, PHKG1, SCN1A, LIMK1, ESR2, PAK3, MAP4K2, AKR1D1, COQ8A, DPP4, PIK3CD, MYO3A, PRKAB2, RPS6KB1, STK39, MMP20, CCNI, MELK, MAPK1, CCNH, NR3C1, PML, ERBB4, DCTPP1, MMP1, CABLES1, LYN, AKT2, IDO1, NAE1, MAP2K1, STK10, PIK3CB, CA2, ADORA3, PRKCG, MAP3K11, BMPR1B, DDR1, TGFB3, CDH5, CYP26B1, TNKS2, MAP4, LHCGR, NEK2, STK17A, PIK3CG, GSTA2, PRP4K, STK24, MYLK4, MAPK13, FNTA, CDK9, CDK7, DHFR, TFF1, ERBB2, NPEPPS, IGF1R, CMPK1, PRKCH, DCLK1, PIM1, MERTK, MARK1, IL1B, PIK3CA, BAZ2B, PLK2, DCLK3, PRKX, FYN, CCNT2, TIE1, JAK1, MAPK8, TNIK, CAMKK2, PRKDC, MMP16, ESR1, RPS6KA3, RIPK2, TBKBP1, PRKD1, ITGAL, PTPN1, STK16, DDB1, HDAC10, APP, MAPKAPK5, TUBA1A, CHEK2, PRKACB, TEK, FLT3, LIG3, SIK1, POLE2, FPGS, STK3, MMP15, CAMK2D, PSMB1, TGFBR1, MYLK, HDAC7, PARP1, CHRM4, CYP26C1, STK4, BRD4, FKBP1A, PIM3, MMP28, SLC16A3, MAP3K9, PHKG2, BCL2L1, ANXA1, IRAK1, TYRO3, ALDH1A1, TLK2, HSP90AA1, CXCR4, FGF2, MAPK9, MAPK11, STAT3, DAPK3, EPHB3, GPRC5A, RPL10, PPARG, PTPN11, RRM1, CDC42BPG, EGLN3, APH1A, MAP3K12, ALK, MARK2, TNFSF11, SH2B3, AURKC, STAT5B, CDC7, PDGFRB, SNRNP200, PPARA, PDCD11, NANOG, CIT, SACK1A, MAP3K15, SGK3, FGFR4, CHRM2, CDK15, INSRR, TERT, MAP3K1, SGK2, POLB, ATM, CDK17, PRKAG1, TBK1, AZI2, PTGS2, TNNI3K, NRAS, CDK16, PTK2B, ULK3, PKMYT1, EPHA4, TXNRD1, DHCR24, EPHB2, RXRG, RPS6KA1, EGF, SLK, LCK, NTRK2, HDAC6, MAPK15, CSNK1D, SIK3, MMP9, NUAK2
Column: 159477_0_supp_492407_q74qvj.xlsx-Table_S6-Target
Caption: Supplementary Tables

Genes (180): NLK, KDM6B, MAP3K2, SIK2, KDR, DDR1, HSPA8, MAP3K3, SAV1, SRC, FLT4, PHKG2, MARK2, CSNK2A2, MARK4, NPEPPS, RET, MAPK1, TNIK, PDGFRB, JAK1, NTRK1, LCK, CCNH, EPHA1, MAP4K4, CSNK2A1, CSNK2B, TNK2, FGFR1, EPHB2, MET, BRAF, PRKAA1, MARK3, FER, LIMK2, ITGAV, NEK9, PTK6, FES, SLK, EPHA7, BMP2K, MAP3K20, RIPK3, PRKAG2, PRKCQ, GRB2, LTA4H, MYLK3, MAPK10, PDGFRA, ABL1, DYNLL1, BTK, MAP2K2, MAPK7, PKMYT1, FGR, STK26, CIT, TYK2, ACVR1, MST1R, NEK3, PDPK1, CDK2, PIP4K2C, NR4A3, CSK, AURKA, EPHA4, EPHA2, MAP4K2, PLK4, MAPK14, MELK, MINK1, TGFBR1, CAMKK2, AP2A1, INPPL1, CHEK1, FLT3, FGFR3, EGFR, PRKAB1, CDK9, ACVR1B, CDK16, MAP4K1, LIMK1, STK3, INCENP, MAP3K1, MAP4K5, MAP2K1, LATS1, EPHB4, CCNE1, KIT, MNAT1, IL1B, PRKD3, PRKAG1, SIK3, HCK, TESK1, RASSF5, TBKBP1, ACVR2B, RPS6KA1, NQO2, ERCC2, JAK3, CSNK1E, ABL2, ROCK2, STK4, EPHB3, UNC119, MAPKAPK2, PAK1, SYK, IKBKE, ROCK1, PAK3, AURKB, PTK2B, JAK2, ULK3, BCR, MAPK8, CCNT2, TEC, CSNK2A3, CAMK2D, STAT5B, MAPK9, FLT1, HGF, FYN, CCNT1, IL6, TANK, MAPK3, TGFBR2, CAMK2G, MYLK, CCNA2, YES1, TBK1, RIPK2, EPHA5, CDK7, DDR2, GAK, PRKD2, RASSF2, PRKAB2, PRKACB, LYN, PAK2, PTK2, EPHB6, TNK1, FRK, MAP4K3, TNF, STK16, AAK1, AZI2, FGFR2, STK10, MAP2K5, PKN1, CDK3, PAG1, PPAT
Column: 159477_0_supp_492407_q74qvj.xlsx-Table_S8-Target
Caption: Supplementary Tables

Genes (127): CEBPG, PELI1, ING1, HNRNPUL1, TNFRSF10A, NINJ1, CHFR, FNIP1, CENPU, NCEH1, SGO2, DHCR7, ATP6AP1, TOX, TRMT10A, TRIM8, PSPH, CARNMT1, AGO2, INSIG2, HMGCS1, SPRY1, EPB41L4B, CKAP2, CPEB3, SIRT1, RFK, CTU1, DCP2, TNFRSF10D, RBM7, GPT2, GPCPD1, THAP9, SLC7A11, KIF11, HYCC2, PPRC1, SREK1IP1, TRPC4AP, TACC3, HROB, IFRD1, REPIN1, RNF10, PRKCE, EIF3J, GIPC2, TP53, PSAT1, CLASP2, HMMR, ASNS, CEP83, WDR89, FHIP2A, PSPC1, TNFRSF10B, RAB5IF, WDR87, TMEM129, TRIM13, USP37, CNTNAP1, FAM53B, MVD, CLOCK, CDC20, TGFBR2, PTCH1, TMEM248, BCAS4, RILPL2, ESF1, WEE1, SLC38A2, MYC, SAAL1, FTL, MEF2A, WARS1, ICAM1, RC3H2, GDPGP1, BHLHE40, SUPT4H1, KIF18A, RIGI, HMGCR, ARID3B, ZNF267, YTHDF1, ZNF318, SEC24A, ZBTB18, ANKHD1, PARP2, NDUFAF6, GRPEL2, BTRC, POMK, SMIM13, DBF4, SPRING1, LBR, TRAF1, NUAK2, JDP2, CBFB, SAP30, KLC1, IPPK, HMOX1, POC1B, BIRC5, ZNF408, ZNF410, APLF, ZNF354A, ZNF165, SEMA7A, SGO1, C2CD2L, CDCA8, CEP95, CDCA3, SNX16
Column: 159477_0_supp_492407_q74qvj.xlsx-Table_S10-Symbol
Caption: Supplementary Tables

Paper: PMC7261823
